Paper: PMC11930980
Gene lists read by software from the paper's tables and supplementary files (Rummagene). Names were converted to human gene symbols, whatever the organism studied; row order is not kept.

Column: 41538_2025_Article_404.nxml-Table_1-Gene_name
Genes (9): CCL2 SCD SULT1A1 CYP1A1 AHRR CCL3 CYP2E1 CYP1A2 GAPDH
